Paper: PMC10656886
Gene lists read by software from the paper's tables and supplementary files (Rummagene). Names were converted to human gene symbols, whatever the organism studied; row order is not kept.

Column: 12967_2023_4732_MOESM1_ESM.docx-0-Table_S1_Primers_used_in_the_qRT-PCR_analysis
Caption: to those of GAPDH or β-actin. The primers used are listed in Additional file **1**  Additional file 1: Figure S1. Characterization of UC-MSCs. Figure S2. Identification of UC-MSCs with IFN-α2 treatment biomarkers using flow cytometry. Figure S3. The effect of IFN-α2 on the UC-MSCs migration ability in vitro. Table S1. Primers used in the qRT-PCR analysis
Genes (17): CCL20, CSF1, CSF3, CXCL12, CXCL8, GAPDH, IFNAR1, IL11, IL1A, MMP13, MMP14, MMP2, MMP3, MMP8, MMP9, TIMP1, TIMP2

Column: 12967_2023_4732_MOESM1_ESM.docx-1-Table_S2_Different_expression_of_inflammatory_factors
Genes (17): CCR10, CXCL1, CXCL12, CXCL2, CXCL3, CXCL5, CXCL6, CXCL8, IL11, IL17RD, IL1A, IL1B, IL1R1, IL6ST, IL7R, NFIL3, TGFBI
